Paper: PMC5843844
Source: Rummagene, which extracts columns of genes from supplementary tables. Genes are given as human symbols even where the study used another organism, and not in the table's order.

Column: wellcomeopenres-2-14259.nxml--Marker
Caption: as per manufacturer’s instruction. Cells were then stained with the phenotyping panel shown in **Table 2**  B cell phenotyping flow cytometry panel.Volumes shown represent the staining volumes used, topped up to 100 μl with FACS buffer (1×PBS, 25mM Hepes [Sigma Aldrich], 1mM EDTA [Sigma Aldrich], 2.5% FBS), per 1×10 6 cells. Volumes used were titrated in-houseCD3CD4CD14CD19CD27CD38CXCR4IgMIgDIgG
Genes (6): CD38, CD14, CD19, CD4, CXCR4, CD27
